Paper: PMC7437331
Gene lists read by software from the paper's tables and supplementary files (Rummagene). Names were converted to human gene symbols, whatever the organism studied; row order is not kept.

Column: APJCP-21-621.nxml--Protein_names
Caption: for CCA cells identified in the current study were also reported in previous studies (**Table 2**)  Comparison of the Functions of Proteins Found in the Current and Other StudiesCell typeFLIIRHOBTB2TRIOBMXPSEN1KIF3ACOPS5IGF1RHMGB1TLR9AHCTF1ATG3STAT1
Genes (13): AHCTF1, ATG3, BMX, COPS5, FLII, HMGB1, IGF1R, KIF3A, PSEN1, RHOBTB2, STAT1, TLR9, TRIO
